Gene lists read by software from the paper's tables and supplementary files (Rummagene). Names were converted to human gene symbols, whatever the organism studied; row order is not kept.

Genes (10): ADH7 AKR1B10 AKR1C2 ALDH3A1 CABYR CEACAM5 CYP1B1 CYP4F11 MUCL1 SLC7A11
Column: fimmu-16-1600025.nxml-Table_1-Gene_symbol

Paper: PMC12271145
